Paper: PMC9343434 (part 2 of 3)
Gene lists read by software from the paper's tables and supplementary files (Rummagene). Names were converted to human gene symbols, whatever the organism studied; row order is not kept.

Column: 41419_2022_5125_MOESM6_ESM.xlsx-Regulators-Regulator
Caption: Supplementary File-4
Genes (367): BRCA1, INSR, SREBF1, EXT2, EPAS1, EXOC8, BRD7, TBP, CLCA2, MFSD2A, MKI67, ERBB3, S100A6, MED13, AGRP, AHR, CDKN1A, RRP1B, EPHA2, SDCBP, DBI, FOXO3, HOXA9, ZFP36, IGF1R, PRKAA2, OSM, PPARA, XBP1, ESR1, NKX2-8, RASSF10, ANGPTL3, POLG, ZBED6, RHO, ADRA1D, NFYC, MYC, ASCL2, FAS, KLK4, SERPINH1, WDFY2, SYVN1, FOXM1, GLS, PIM1, ZBTB17, TUBB3, SPARC, PNPLA2, LIN7A, ATP7B, AIF1, MTUS1, TP53RK, SRSF1, TAF1, IRS1, NELFA, BSG, CUL4B, HGS, AFG3L2, TGFB1, RET, HAS1, PTEN, PPARGC1B, AREG, MYCN, PTCRA, RBP2, CPEB1, IL15, WT1, HRAS, CDH4, FFAR3, HELLS, PRKCI, SMARCB1, MYOC, FBXW7, ROCK1, CNR1, NCOR1, DCX, ROR1, COL4A3, NFYB, HIF1A, LARGE1, CKS1B, SLC16A2, ZYG11A, NRF1, TLX1, PBX1, E2F7, B4GALT5, IGF2BP1, MBD4, PHF10, PFDN5, RPS15, SLC2A12, THRB, UCHL3, E2F4, TBX2, LSM1, FN1, RICTOR, DPP4, VPS4B, CYP51A1, NUP133, TCF3, NFE2L2, FOXO1, SNAI3, FILIP1, INSIG2, RBM5, NR1H2, CHI3L1, TRIB3, ELK3, PIN1, RPS9, MEMO1, DECR1, URI1, FDFT1, CYP7A1, OPRL1, E2F3, USF1, ACTB, BAX, CLDN9, PDX1, STOML2, CLOCK, MGAT3, BARX2, MED1, STK11, SMOC2, STK24, ADRA1A, ELAVL1, RBX1, CSE1L, ATF4, CALR, SMARCE1, MBTPS1, SP1, TM7SF2, CELF1, TFAP2A, NUMBL, E2F8, GAST, FUS, AJUBA, TAS1R3, ZDHHC2, HNF4A, ERBB2, TRPC4AP, COLQ, PFDN6, PTGER2, CUX1, NFKBIA, CLTC, CDK19, CLTA, E2F1, HNF1B, NF1, YY1, CTSS, NUDT21, TAL1, CYP11B1, LIN9, CTNNB1, CD28, LDHA, SHOX, NR1H3, RASGRP2, TNFSF8, ZEB1, TRIB1, CTNND1, NPAT, NHERF1, EGFLAM, SGPP2, CSN2, LRP1, NELFCD, SCARB1, HGF, REL, NPHS2, CMTM8, CCND1, ADRB2, IL3, SYNPO, SFN, LONP1, MAX, LCN2, MC4R, PBRM1, CD24, PTP4A1, LDLR, FOS, NFE2L1, OGA, APOE, CDC23, PIK3CA, LARP1, TP63, ALKBH5, INSIG1, ACSS2, ITGAV, MPP3, SNAI1, IDH1, OMA1, LRRC4, LIN7B, GSTA4, CST5, HSF1, CIDEC, CLTB, SNAI2, APP, HSD11B2, ERN1, CDCA4, ZNF503, CDCA7L, A2M, FA2H, HSF2, NR4A1, IGBP1, HOXD10, PLA2R1, CAV1, NUPR1, CXCL12, LMNB1, ZFYVE9, TRPM8, CTU1, SEM1, SOAT1, WASF3, MKNK1, FDCSP, HTT, CR1L, MMP12, OGT, TSG101, RABL6, G0S2, NELFB, RHOA, CASP1, AR, ANGPT2, BDNF, EGFR, TP53, LOXL3, CCR2, GRID2, H1-6, CPXM1, SCAP, YAP1, CIB1, MTOR, FABP2, CHD7, FLT1, EWSR1, GH1, MMP14, PSEN1, HSPA5, IQSEC1, STAT3, TWIST1, OBP2B, IKZF1, JARID2, ATF6, RB1, TCOF1, FOXO4, RASSF5, GCK, GSE1, MYBL2, PRNP, PTP4A3, AURKAIP1, RBBP9, KDM5B, NRG1, CDK1, NFYA, REEP5, BNIP3L, YWHAB, TP73, ADORA2A, HMGN5, KDM1A, TRAP1, NPPB, NELFE, CSF2, PFDN2, ZYG11B, RPTOR, LLGL2, ELOVL5, NSUN6, NEDD4L, HNRNPAB, NR4A3, MITF, KRAS, MOS, RRAS2, HYAL1, MAPT, SREBF2, CKS2, ABCA1, SPDEF, FZD8, CDKN2A, LAMTOR1, PEX5L, ANKRD12, LSM10, RNF139, DRAP1

Column: 41419_2022_5125_MOESM16_ESM.xlsx-Regulators-Regulator
Caption: Supplementary File-14
Genes (346): IQSEC1, IL1B, SPMAP1, MARCHF2, STAT3, JUN, CTCF, NEU3, MYH7B, PLA2G2F, SYVN1, CCDC22, TBX5, NRAS, COMMD1, SLC33A1, PROP1, GAB3, TGFA, CDH1, CLDN7, MKI67, MSC, SASH1, MYC, UBQLN1, IKZF3, GJA1, RELA, FOXA2, LRP1B, KLK5, CPT1C, PTGES, CTNND1, COCH, AGTR1, TGFBI, IRF1, SP110, EHD1, EDN1, LTK, IRF9, SAFB, TNFRSF1A, HEY2, TICAM1, CD14, TAP1, ARHGAP24, VCAN, EIF4A3, KCTD10, FDCSP, NFKB1, ARNT, PLAU, OR51E2, RAF1, SMARCB1, PTK2, IL10RA, TGFB3, CAMK2B, WT1, FBXO8, AKT2, CDH4, HRAS, NFAT5, PRKCA, ADCY1, AGRN, OSCAR, FZD8, SNAI3, HOXA4, KRAS, ADRA1B, TP63, VIM, HNF1B, IL5, RND2, CHCHD10, INSIG1, NPBWR1, PLCE1, DNMT3B, MAPK14, MEF2D, STAT1, HIF1A, AKT1, IL1A, TGFB1, ACSL4, OGA, IL6, PDLIM2, CD40LG, GNAQ, F2, NFKBIA, CD84, CMTM8, TFAP2A, MAP3K13, IGK, UPF1, IL21, NEDD9, ZFP36, DNASE2, TLR9, PYGO1, ACTA2, ALX1, IFI30, CTSG, NLRP9, BACH1, HAND2, IRF2, ATAD3A, HGF, GFRA1, F11R, RXRA, PPARG, SLC9A9, SELP, ATG16L1, CATSPER1, CNTN1, SRRT, PCDHGA12, ZNF385B, CFB, CLCN5, RET, CELA1, CRADD, PTGS2, NFKBID, ARHGAP31, C5, IRF6, BMPER, ZDHHC2, VPS18, CLOCK, PAIP2, HMGB1, FZD7, PTAFR, SPARC, HDAC3, TSHB, OSM, PTPRE, PDCD4, ERBB3, IFNG, KRT1, ETV5, TBK1, PROC, GATA2, IRF5, CCL22, IL6R, TCF7L2, AR, CASP1, CREB1, AP1M1, PIK3CA, POSTN, LIMA1, IKBKE, ZNF426, TGM2, SIRT1, SMPX, TP53, ECM1, NLRC4, TBX2, AIMP1, SAMSN1, FOLR1, MAP3K8, FASLG, PTGFR, MAPK3, HOXD10, ARK2C, PDX1, PTPRJ, PTH, TSPYL5, PLAUR, SLC39A6, USP50, ANXA1, SMARCA4, PNN, TFRC, ITGA7, DUSP1, LEFTY2, AFAP1, KDM8, NR3C1, CDC14A, PGR, FUT9, RBP2, NAMPT, RBBP9, CBR1, PTH1R, WASF3, SDC1, RTKN, RPLP2, CSF3, MYOC, LOXL3, IFNB1, STXBP4, NUBP1, DICER1, RGMB, NAALADL2, ISL2, GNA14, MMP10, MAP3K7, BDNF, FGFR1, HSPG2, AGT, TYROBP, ST6GAL1, WDR1, PKM, THRA, SNAI1, RUNX2, TNFSF10, TLR3, EFNA1, ZBTB33, CIITA, PPP1R9A, TLR4, IRF7, RALA, STK11, GAPDH, STAT5A, FXYD5, MECP2, F7, ITGB1, ZNF281, S100A6, KLF5, STK38L, EGR2, CTNNB1, CBX5, LAYN, PRKAA1, RAP1A, ACTC1, EXOC8, SOD2, MYD88, PPARD, PPIF, ST6GALNAC1, TH, KLF6, CD38, KLF2, PRL, PRDX2, SH2B1, TP73, PAX3, ACE, REL, BRCA1, MARCKSL1, ESR2, PHLPP1, NFATC2, PTGS1, STC1, FAS, IL1RN, BAK1, RIN1, EPAS1, RRAS2, CCL5, IKBKG, ERBB2, TAPBP, STK24, KLF3, ACSL5, NOD2, CCL14, KLF11, GRK2, NOS2, IFNL1, PALLD, ANGPT2, KL, CLDN3, MAPK8, NPC2, CCL3L1, PRTN3, WNT5A, MEF2C, ADH1C, TNF, GNA15, MAP3K20, TNFRSF12A, ETV4, RFX5, SDC2, IRF3, MAPK9, EPB42, TNIP2, PPARGC1A, HPSE

Column: 41419_2022_5125_MOESM4_ESM.xlsx-Regulators-Regulator
Caption: Supplementary File-2
Genes (289): CTNNBIP1, USP15, EHMT2, TRIM29, KAT5, TFAP4, PIK3CB, TASP1, STK11, LIN9, KDM2B, RASSF10, CGGBP1, RACGAP1, COL1A1, PTGS2, KRAS, WDR13, NSA2, STAT3, ZBTB49, ANGPT2, DNMT3A, CUX1, MEOX2, TSPYL2, FEV, GPBP1, FXYD1, ETV4, LRAT, NUPR1, SERPINB5, SLC18A2, NOC2L, CDKN1A, DDX24, FSCN2, HNF4A, NASP, RRP1B, CSF3, SBDS, ZBTB7A, NANOG, ASF1B, MYC, PCDHGA12, NEDD4, CCNA2, BRCA1, PAX3, RASSF6, HRAS, HDAC1, UGCG, EPAS1, JPH2, AURKA, IRF4, ACER3, CHRNA3, DOT1L, ING1, PRPF19, RASSF5, CD28, PTGER2, YAP1, ZBTB8A, PHF10, RDH16, CHCHD10, GALR2, EWSR1, CERS2, PRKAR2B, SALL2, E2F8, NFE2L1, ZBTB5, LAYN, SUPT16H, CABLES1, AURKB, ACOT8, WNT1, CDK19, E2F7, TET2, BNIP3, RAPGEF1, ZNF148, OGA, YWHAQ, HSF2, PFDN6, RICTOR, KHDRBS2, ZBTB17, NUMBL, SPMAP1, STK17A, AGRP, ING2, CD24, CCNI, RASSF3, ZFP36, ECT2, PLK1, AGT, ASF1A, HELLS, HSP90B1, CDT1, EBF4, ETV5, IL15, STUB1, FOXO4, CAT, ELP3, FGF1, SETBP1, TFPI, EP400, PDLIM2, RASSF1, SSRP1, EGF, MMP14, ELF4, TRRAP, DUOX2, GTF2I, GNL2, ATP7B, AKT1, RAD23B, PRKCI, ING3, SATB2, BTG2, CRTAP, LIN7A, ING5, MAGEA4, AMH, VAMP8, FOXM1, FGFR1, GON4L, ABL1, IDE, RPS15, LIN7B, UPK3A, ACVR2B, GABARAP, TNF, ZNF426, IL3, FN1, DHX8, ZFYVE16, BCAS2, WDR82, ZBTB7C, SKI, RNF126, LAMB2, TFRC, PYGO1, CCNE1, FOS, FOXD3, SCML2, HPGD, CERS3, TP63, NUDT21, ACOX1, PFDN5, TCF3, ARMC10, IFITM3, APOE, NELFCD, NELFA, PCBP4, DNMT3B, GAS2L3, FOXO1, FBXL12, ERBB2, HSF1, TBP, PCM1, MMP12, CTU1, FARP2, CXXC1, UBR5, TNIP2, BMPR2, MAPT, FAAH, USP42, LSM10, E2F3, E2F4, RABL6, POLDIP3, NFE2L2, SOX5, VPS4B, CCT5, PGAM1, FAIM2, CSE1L, CLCA2, MYCN, WWTR1, CDKN2A, NRG2, FANCD2, NFYA, FBXO8, NR1I2, YY1, MARCHF7, FLT1, GIP, CHD1, FKBPL, EPO, ELAC2, CDCA4, SP2, TNNC1, PPARGC1A, DRAP1, EHMT1, ANGPTL3, ACADS, JADE1, CCND1, VCAN, ZSCAN21, DNASE1L3, HMGB1, PPM1D, SLIT3, OGT, PRAME, SLC29A1, PFDN2, DAXX, KDM4A, HIC1, UBN1, IGFBP7, EOMES, CLTC, PCLAF, SV2C, GADD45A, TP53, PDX1, WT1, FMR1, APOC1, ARK2C, WNT16, PEX2, SMAD2, HOXA9, KDM5B, NELFE, PRKCG, UBE2E1, KITLG, CAB39L, PPP1R1B, ZAP70, MC4R, ESR1, LIF

Column: 41419_2022_5125_MOESM12_ESM.xlsx-Regulators-Regulator
Caption: Supplementary File-10
Genes (691): NRIP1, NR5A1, EFEMP2, PTGER2, VDR, IRF1, FBXO8, PRKAG3, FSHR, INS, HIF1A, QRFP, MACROH2A1, NR1D2, IKZF1, CTSG, SERPINE1, RARRES2, ESR1, MED25, STING1, NAP1L1, TFRC, CNBP, TPM3, CCR2, SP6, KLF9, CLK4, RUNX2, RORA, CLTB, MAZ, GDF9, MSGN1, OTX2, FOXO3, BARX2, EIF4E, YWHAB, IL37, FASN, MBTPS1, BRCA1, OCLN, WNT5A, IRF6, PRKD1, IL1R1, TGFB1, RXRG, KMT2D, CHUK, BTNL2, IL1B, JPH2, NREP, NR3C1, CAV1, FGF10, CXCR3, LMO1, PRDM5, PPARGC1A, BMP6, CIDEC, FN1, NFE2L2, PKP2, TNNC1, HOXB7, INHA, CTCF, RECK, FBXO32, CLDN7, EGR1, JAGN1, RAF1, NCOR2, SREBF2, SGTA, CCN1, TAF10, C3, YY1, JUN, PLAU, PNPLA2, NCOA2, RUNX1, LIPG, GPRASP1, MAFB, SEMA7A, INSR, PARP2, HNF1A, PRLR, MYOCD, IGF1R, LEPR, MAP3K3, VCAN, OLR1, LILRB1, CDK9, PGK1, IL1A, MLYCD, KRT14, MRTFA, PRKCB, IL11, NFIB, CYP7A1, NR0B1, GJB2, IL6, MMP2, ZNF433, PTGFR, PTK2, NKX2-5, ADGRF5, SETD2, HAND2, UCP2, ZMPSTE24, ENG, FCGR1A, OCRL, NEUROG1, FHL2, GRIP1, ZNF426, CD9, SMAD2, PML, CX3CR1, HOXA1, DHH, WWTR1, NPC1, SP3, TGFB3, ARNT2, PKD1, GSK3A, APOE, LMNA, HMGB1, RAD21, C3AR1, HSD17B4, APCS, SMAD5, PGR, MEDAG, NUDT6, TFCP2, MLLT3, LMNB1, NR1H2, SRF, OSM, PTGS2, NR1H3, HOXB13, PTX3, GNRH1, DCN, IL3, MAP2K1, PIAS3, ETV5, CDC73, NR1I3, PDLIM2, FGF2, NKX2-1, SP100, OXT, FBXW7, POR, PPRC1, NOSTRIN, FOXC1, KLF1, FGF21, KIF21A, PFKP, TNFRSF11B, TP63, PELP1, ETV4, PF4, MET, HS6ST1, RGS4, PTPN11, INSIG1, NSUN6, ETS1, HOXA10, ERG, TNF, IL10RA, MEF2A, NBEAL2, STAT3, C2, CSF2, FOXO4, LIF, BMP7, LIPE, PAK1, SDC2, YAP1, CSHL1, SHC1, PPARG, NFE2, NAB2, MYD88, IL2, CBX5, GDF2, NKX3-1, IHH, IFNB1, TERF2IP, FAM3B, FNIP1, IL6ST, EPAS1, NOX1, TSPAN17, PPP5C, BMP4, GATA5, STK11, GRB2, HMGA1, ATE1, SERTAD2, IL13, ABCD1, ZUP1, AKT1, TP73, CTNNB1, ERBB2, ELF4, NR2F6, ACSL3, FRMPD1, FTO, TRPV5, TRIB1, LTB4R, ZFHX3, LCN2, TREM1, RANBP2, MOV10L1, AGT, TNFSF12, GSTT1, ADIPOQ, CHCHD5, SFRP1, CD44, IL6R, SMAD4, NR1I2, MEF2D, CDK19, HJV, NR3C2, HNF1B, HOXD3, FA2H, CTR9, NGF, PRCP, POU2F1, MAP3K7, SMAD7, ISG15, GPER1, EPHB4, LTB4R2, FST, FOXA1, FOS, IFI16, MFSD2A, CREB1, TNFRSF11A, TIMP1, FKBP8, ACSL4, KITLG, THRB, NAMPT, IL19, SIRT3, ACSL5, CNTFR, PPP3R1, POMC, PRKCA, SYK, AHR, FOXO1, MARCHF6, ISCU, FZD2, PDX1, HNRNPK, E2F3, PHF5A, FGF19, NPPB, SOCS2, BRD7, PRSS8, PRKCG, CUL3, HDAC5, DNMT3A, TLR7, CFTR, SOX2, FANCD2, LDLR, ANGPTL4, GATA1, HRAS, ACLY, JUND, CTF1, TGFB2, RELA, AIP, ITGB3, TCF7L2, COL18A1, PPARGC1B, CFD, SPARC, IL4, SBDS, IKBKB, SCGB1A1, ARHGAP24, ABCC8, CLTA, HNF4A, ALKBH5, BCL6, NFE2L3, ITGB1, CREBBP, HNRNPD, PTGES, ERBB3, NR5A2, TSPAN15, FZD5, CEBPB, SOX7, CD1B, IKZF3, FOXC2, CLK1, IFNG, FZD8, SP1, IL21, ELN, RGS19, PCYT2, CSF3, IGFBP4, NUP155, LGR4, PCGF5, SOCS3, EGF, WNT3A, HBEGF, NR4A2, EGR2, SRD5A1, LEP, SMO, APP, ADAM17, DPP3, UBP1, FBN1, PTEN, AR, PPARA, TIMP3, EREG, HOXC9, RET, HEY2, MTG1, USP22, ERCC1, IKBKG, FGFR2, FOSB, PLAT, NEU3, PDPK1, PIAS1, AGRP, FOXA2, TSPAN5, GATA6, ATIC, JUNB, ACACB, SMAD3, PTPN3, KCNK9, CEBPA, TSC1, TFR2, CRIPTO, NCOR1, IRX4, EGFR, CNTF, SFTPD, PTGS1, TPH2, MYB, FES, PARP14, SIRT5, PPARD, ESR2, DNMT3B, MAPK14, GATA4, NDST1, FKBP1A, VEGFA, INHBA, NONO, CYP11B1, IL22, GNA15, ATP7B, ASGR1, RNF139, OMA1, MAFK, PDZD11, HIC1, FFAR3, H1-6, CD36, BMP15, F3, SMARCA4, XBP1, CYTL1, MAPK8, C5AR1, GHRL, MGP, HOXA3, MAP2K5, NFAT5, ARK2C, ERCC4, ROCK1, TRPC6, MED1, RIPK2, CTBP1, BRD4, FANCC, TFCP2L1, NCF1, PAX1, FAS, RASSF1, GATA3, TNFRSF14, GNAQ, MYC, HPSE, STAT5B, TEAD4, ALDH1A1, TSPAN14, LHCGR, IRS1, DNMT1, ZNF217, IL1RN, RCAN1, EDN1, MPP3, GABRD, PLEKHA7, ST8SIA1, NEDD4, ATXN2, TWIST1, ZNF106, MSTN, RPA1, FBXO42, TPR, RBPJ, GBP2, CSNK2A1, TSPAN10, CXCL12, FERMT1, PTPRJ, CHST11, RGCC, SRA1, ACTA2, KDM1A, PSMD4, PRL, MITF, RETNLB, NPR1, FOXL1, CRH, PHB1, ACACA, S100A10, IRF7, TEAD3, IGFBP5, SNAI1, ANGPT2, NOTCH1, SYVN1, MAPK9, OBP2B, TRIM33, NFYA, CYP4A11, BMP2, PODXL, IGF1, FGF7, MMP1, KISS1R, TLR4, SIRT1, BRD2, TP53, DNAJB12, EPHA2, PKIA, CIITA, OGA, TSPYL5, FGF1, HGF, IL17A, SMARCB1, THSD4, THRA, TSC2, LRPAP1, POU4F1, CSF1, SOX5, NR2F2, AGRN, POSTN, S100A8, NFKBIA, ARNT, TREM2, RORC, SPMAP1, IFNL1, TLR3, PTP4A1, SNCA, LHX1, SCAP, NOS2, TGM2, CCNC, CARM1, ACOX1, PTS, C5, HMGA2, ISL1, CD28, RB1, DCAF1, CFI, KRAS, FGFR1, ELOVL2, KDM5B, NR2F1, SOD1, MEF2C, ACSS2, OLIG2, SPOP, PLOD1, HDAC2, RC3H1, WNT5B, GATA2, NCSTN, CCL2, MNX1, STAT5A, ID2, TAF5, KLF11, KHSRP, BACH1, NCOA1, SOX6, IL5, RLN1, PITX2, MAPT, NOCT, ITGAV, STK25, RXRB, INSIG2, DKK1, GRB10, ERCC3, MARCKSL1, S100A9, NAALADL2, KDM6A, IL10, ELF3, SREBF1, GTF3A, HOXA5, EP300, TBX5, RUNX3, KLF4, DGAT1, DLX3, STAT1, KIF26B, SF1, ACOT8, KLF15, IGF2, HNRNPA2B1, IL17F, B4GALT5, MAFG, WT1, TLR2, PLG, CYB5R4, RXRA, MIF, TNNI1, ALDH1A2, JAG2, CD300LF, PAX3, CASZ1, CHI3L1, NOD2, LGALS1

Column: 41419_2022_5125_MOESM11_ESM.xlsx-Regulators-Regulator
Caption: Supplementary File-9
Genes (1106): INHBA, CCL2, PRDX2, CTSG, MARCHF6, APP, UBR5, GLI3, TBX20, ZBTB5, FOXO4, HSPB3, RANBP9, ZNF410, EGF, SPMAP1, IL3, TNFRSF18, SP110, NPPA, E2F3, INHBB, MEF2C, TICAM1, CRTAP, COL7A1, FKBP1A, MAX, TERF2IP, ACTA2, SERPINF1, CCNE1, E2F5, WNT16, COL1A2, PTGER2, NRAS, SP3, CDKN1B, SHH, MAP2K2, PKN1, PDGFB, FCGR2A, FANCA, TRIP12, SIN3A, WNT11, FEV, ZBED6, SNW1, NFYB, RASSF3, TPM3, AEBP1, SOX6, F2R, FANK1, PRL, DSC2, HDAC5, STK11, SHC1, NOS2, PECAM1, PSMD4, ACVR1, AGTR2, ERBIN, WTIP, HES6, MTBP, SERPINB5, CRIPTO, ENTPD2, INHA, HMGA1, PPP1R13B, BDKRB2, CHD4, FOS, BRCA2, CDKN1A, TGFBR1, MSN, DHX8, NCF1, CTNNBIP1, VDR, C1QA, SNAI1, FOSL1, ZNF384, EPAS1, YOD1, CUL3, ARID1A, PTHLH, IGFBP2, ANGPT1, TGFB1, SRF, DIAPH1, HOXB13, SOD2, IRF2, PRKAA1, TNFSF13B, ZNF106, HSPB2, LASP1NB, MYADM, PIAS1, MAPK14, SF1, ABLIM3, MAPK7, SPDEF, CITED2, JAG1, HSPB1, ACE, IL15, EDNRA, BIRC3, F10, FRMD6, EGFR, CBX1, DNAJB12, WWOX, PMM2, SMARCA2, GPER1, TEAD2, RXFP1, FKBPL, MTA2, USP28, BDKRB1, WWTR1, MAPK10, SMARCA4, NTRK1, FAS, SRRM1, BRD4, TCP1, RNF111, NUPR1, LRPAP1, MECP2, RPS6KB1, EGR1, SLC52A1, MYOC, HSD17B4, IL33, HIC1, ZBTB16, HSPB8, IL27, WT1, RARG, ZNF665, CCN3, ITGB6, OGA, CDK19, ZBTB7C, VGLL3, FZD2, MAP2K1, MEF2D, NR1H4, CIITA, WFDC1, CABLES1, RELA, L1CAM, JAK1, DES, PYCARD, PCLAF, IGF2BP3, SRSF2, RIPK2, LAMA2, PIN1, SMARCD3, CEBPA, KLF6, PRDM1, IKBKB, YY1, RB1CC1, IL10, ANXA2, CPXM1, STAT3, MYD88, PKD1, CLK1, ID1, AGER, HNF4A, ING3, CRBN, MXD1, MED28, ACKR1, EP300, GLS, THEM4, SCT, CLEC4G, IL1B, ACSL4, HMGCR, MAP2K4, IGF1, RETN, PTPN3, GATA6, COL1A1, SMURF2, NFIC, HAND2, CCDC8, HSPG2, SERPINH1, CCL5, AATF, CDH1, ZNF91, SOX13, SOX2, USF1, PDGFD, PDPN, SPTLC2, RNF2, SRA1, RETNLB, CIP2A, TREM1, SMC3, ROCK1, VHL, PLSCR1, AFP, CEBPB, ZEB1, CXXC1, S1PR3, MOV10L1, NFKBIA, PPBP, MAP2K3, CXCL8, PPP5C, CSF1R, ZFYVE16, STRAP, DICER1, HNRNPAB, SMARCD1, ATF3, WNT1, RAP1A, C5AR1, PTGER4, CHI3L1, TLR2, PARPBP, NOTCH2, MGP, SETDB1, ZBTB48, DNMT3B, CAMP, DGKE, FOXF2, SUPT16H, MTPN, TRAF3IP2, FGF21, ITSN2, PADI4, HUWE1, RACGAP1, HDAC1, CSRP3, RAC1, HPSE, KLF4, MIF, CDKN2C, ACVRL1, TAL1, IQCB1, PCBP1, COP1, CBX8, SPI1, ERBB2, MAGED1, IGF2BP1, AURKA, MMP9, XIAP, BMPR1B, GDF10, IL1RN, SFRP1, TGFB2, KDM3A, ZNF100, FILIP1, EID2, ZMPSTE24, SKI, PLAT, HTT, BANP, TRADD, RFX1, GABARAPL1, USP9X, SOX9, BMPER, ABLIM1, ERG, CAT, NR3C2, CDH4, BDNF, DDIT3, EHF, YEATS4, IL6R, NR1I3, OSM, ADAMTS12, MDM4, NAMPT, FBXO11, LIF, SCML2, ACTN4, KRT14, ID4, BCL2L12, MDK, KDM2B, CALR, UHMK1, IGF2, EDN2, PTEN, USP11, TFAP2C, CAV1, FOXO1, CSF2, NLRP2, DNMT1, TSC2, MEOX2, NOX5, RAF1, JUNB, LLGL2, MMP1, PML, CYBA, EIF4G2, ROCK2, HDAC4, PEX14, PTPN11, ALDH1A2, BRD7, INS, SDC2, JUN, IRS1, PFKP, KLF15, DKK1, CAMK4, SIRT1, FOXD1, PROC, ACVR2B, NFIL3, F7, CHRM1, DLX3, RASSF1, TWIST1, F2, IL2, SLCO1B3, TLR7, DKK3, RCOR1, CCN1, PTK2, LIMA1, HEY1, KSR1, TCIM, RFX2, STAT1, NOTCH4, ABL1, ENG, HSD11B2, MDM2, CLK4, GNA14, GNA15, HEXIM1, USP7, FGF7, KDM6A, JADE1, MAP3K7, YAP1, B4GALT6, VEGFA, DSP, MEF2A, BCAR1, NOD2, SPRY1, NKX2-1, CFL1, SUV39H1, HOXD3, RFX5, TMPO, ERBB3, AMH, MKX, MED14, SLC3A2, NFKBIE, PPARGC1A, ZXDC, OGT, SMPD1, FHL2, GATA1, NEO1, PCBP2, VCAN, ARRB2, NR0B2, ARID5B, ADRA1B, SNCA, PRKCA, KRT5, C9, WNT5B, MRPS18B, SPHK1, AGR2, PIAS2, GCG, RFXANK, RAD51C, KCNK2, FBXW7, IKBKG, HOXD10, RCAN1, C3AR1, CLDN7, NR4A1, BAG6, GNAQ, IL18, ZFP36, RUNX2, GHRL, CTBP1, S1PR2, GRP, EBF4, NR3C1, POU2F1, FOXL2, SFN, S100A9, PRTN3, TRIB1, LGALS3, PGR, SAFB, SKIL, BUB3, BMP2, RFXAP, GNL3, ZBTB8A, DDX24, SRSF1, PPARG, ESR1, TNFSF11, TIFA, RPS6KA5, PLA2G5, TNF, SS18, DNAH5, CAMKK2, NEUROG1, KLF1, TLR4, TFRC, TASP1, FGF2, SPP1, PPP1R13L, ZFHX3, PNPLA2, FANCC, STAT6, NR4A2, BGN, CXCR4, YWHAQ, TOB1, AMOTL1, THBS1, BHLHA15, MAP2K6, PTX3, PLK1, PLAG1, ALOX15, USF2, TAF6, ZNF451, GPX1, BATF2, FXYD1, FBXO32, ARMC10, PARP2, PLA2G4A, DGAT1, DAB2IP, ITGA3, TAB1, HIF1A, SSRP1, PLG, BIRC5, TERT, PAX3, FOSB, CARM1, PLAU, CDT1, HOXC8, ESR2, NFKB1, TFAP4, PRC1, HGF, SOX10, PIK3R1, HSF1, AMHR2, ERN1, SYVN1, FABP2, IRAK3, ADA, ATF2, LIPE, ETV5, ZNF43, KHDRBS1, PBX1, DLC1, NR6A1, BMP4, SPRY4, ENTPD5, AXIN1, COL4A3, OXT, CLEC7A, RAB27A, ABCA1, DPY30, SIGLEC7, PPM1D, IL6, BMP15, OTUD7B, AHR, MSI1, FRS2, S100A11, MYL11, ASCL1, SMAD1, JUND, SOD1, IL11, TEAD4, TGFB3, TCF12, POU2F2, SMARCB1, KAT2B, TAF4, DYNLRB1, HLX, UGCG, GLI1, CHKA, NONO, DCN, MYB, FBXO42, MYOCD, ADAM12, DDB2, KCNA1, ZNF528, IFI16, RBPJ, ARHGAP31, MSTN, REN, MACROH2A1, FGFR4, NKAP, SERPINB7, CREBBP, STAT5A, S100A8, PROK1, NOTCH3, TGFBR2, RET, STAT5B, AMER1, PRKCD, TBP, HPGD, ECSIT, FOXA1, NOTCH1, AKT1, SCAP, WNT3A, RARA, RXRA, CD28, GFUS, ANXA1, FOXA2, THRB, TAF4B, TEAD1, BMP6, NRG1, BCL6, OBP2B, APBB1, BAG1, NFYA, LY6E, ARRB1, LAMC1, ZNF429, CELA2A, ZMIZ2, ZNF254, PDLIM2, EED, CDH11, DCX, PLA2G2A, NR1I2, PITX2, PJA1, FSHB, PTH, TP73, PLP2, APOE, PRR13, HRAS, CCND1, IL4, CDCA2, CBX5, BRD2, ITIH5, EPHB1, LPCAT3, CASR, AMOT, NOX4, ITGB3, FGFR2, HBP1, TERF2, IFNA2, FGF1, PNN, DGCR8, GNA13, CREB3L1, RNASEL, EFNA1, ZNF708, MDGA2, ATP8A2, PAM, PDE3B, FBXO8, LGALS1, TSLP, PAXIP1, SP1, SELP, RHOB, IRF6, ZNF85, TSC22D3, EIF3I, RAC2, IL13, ACE2, TAC1, LUC7L3, PLA2G2F, SUCO, AGTR1, BCL2L1, MYCN, IL17A, CHUK, ATIC, ANXA5, EGLN1, ARHGDIG, PPRC1, MLLT11, IL32, FERMT1, HNRNPA1, IGF2R, CBX7, PCDH11Y, HNF1B, ZNF217, NBN, PRKCQ, TIMP3, IGFBP5, IFNB1, SETD2, KLF3, CCL7, DCAF1, ATP6AP2, IL17F, COLQ, TERF1, SFTPA1, HNRNPK, HAS2, SFTPD, LCN2, ABLIM2, KLK4, ABCB4, RASSF6, RAD21, IFNG, NCOR1, SNAI2, TOPBP1, CCNI, LTBR, TP53, GPBAR1, GJA1, RECK, CFTR, MAP3K5, BMP7, SMAD2, DDB1, SBDS, VTN, LPA, RARB, THRA, LMNA, NCOA3, KRT18, GDF9, CDK5, GATA4, SIGLEC9, LPL, MUC1, JAK2, LGALS8, TGFB1I1, GFI1, FBXL12, C3, SMAD7, NME1, RHOA, OLR1, RYR2, C5, PDPK1, UBE3A, NKX2-3, SMAD5, AGT, STK40, MED15, PDX1, LIPG, IL1A, TP53BP2, CD40, DACH1, HEY2, CASP14, DDX5, HDAC2, CCT5, F2RL1, BAG3, HBB, MMP2, TRIM72, SMAD3, ZBTB33, PTGS2, CR1L, PLA2G10, GDF15, KRIT1, CLU, PRKCB, CKAP4, UBE2E1, SGK1, PLAA, SP100, NCKAP1L, NFYC, CD14, CTCF, CD36, AMOTL2, SMAD4, ID2, CCR2, SEMA7A, LCOR, PEX19, ERVW-1, ADIPOQ, CD9, CIDEC, YBX1, MRTFA, LY6K, NELFB, ADRB3, FGFR1, KLKB1, NEK7, NFATC3, ARHGAP1, MAPKAPK3, FOSL2, CDKL2, PAK1, SCARB1, DDR1, NRIP1, PDGFC, KLF5, PTGER1, P2RY2, STK35, FAT1, ROR1, ATE1, CXCL13, KRAS, S100P, LPXN, TP63, ITGA5, BTK, TRIM29, ACOX1, APLNR, PRNP, MAPK9, MEDAG, DUSP1, HDGF, IPMK, MAPK8, IL9R, BCAS2, RNF31, PF4, MED25, MARCHF4, KNG1, CFB, HDAC8, CDH5, UIMC1, FUBP3, GLIS2, ITGB1, ATF1, ANGPTL4, ZNF426, PBX2, GATA2, COL18A1, CDKN2A, CD24, NFAT5, NGF, CTNNB1, NAB2, FASN, GREM1, XDH, HOXA11, CASP1, DNASE1L3, FOXG1, CCN2, ANK2, BMPR1A, EIF4A1, PRKG1, SLC25A13, INSR, ACVR1C, LEP, ETV4, RLIM, RPL22, LEF1, ANGPT2, PELP1, GPR68, DMP1, NOS3, TBXA2R, SRC, TIMP1, ACTG1, LPIN1, CSF1, PDGFRA, ATF4, DMTF1, RUNX3, SIX5, ETS1, GFAP, MYOD1, ALB, REL, MYH11, SOCS1, UBE2K, TSPYL5, GNRH1, CSF3, ELK1, FRMPD1, TBX5, CLEC4E, CHADL, ZNF431, ELF4, IGFBP7, PLCG1, MAP3K8, MAP3K1, FZD8, CCN5, PIK3C3, HDAC3, DDR2, CDX2, PRKCE, CYP2E1, PTGES3, NKX2-5, HNRNPA2B1, RASSF8, AIP, RLN2, MARCHF9, BRCA1, HTR7, KLF2, CD40LG, STC1, HSPB6, HMOX1, GNE, UCP1, NSUN6, TGFA, FBN1, TNFSF9, TNFRSF1A, TCF21, AIF1, DNMT3A, XPO1, AR, CX3CR1, KLF11, FN1, FOXF1, PTGES, C2CD5, EDN1, TOP1, ITGAV, RNF7, MAPK1, ARK2C, MET, MKNK1, RALBP1, IGF1R, WNT5A, CD44, F3, MYO1A, TEAD3, HNRNPR, GUSB, FASLG, ATM, MYC, KDM1A, TPPP2, EPO, MAFB, DUSP14, FOXO3, PPP1R3A, ERBB4, TFPI, HMGB1, TXNIP, GDF2, PRCC, MAP2K5, DAXX, EOMES, MRTFB, TRAF2, HDAC6, GAS2L3, APC, XRCC5, GPD1, PPP3CA, PPARD, ETS2, SERPINB2, MAPK3, RNASEH2B, CXCL12, TFF1, FZD5, U2AF2, SASH1, LRP1

Column: 41419_2022_5125_MOESM7_ESM.xlsx-Regulators-Regulator
Caption: Supplementary File-5
Genes (438): KCNIP1, PCBP2, IRF6, LLGL2, HBG1, ASXL2, MAP2K6, DICER1, PDE5A, PHF20L1, SMAD3, AR, RUNX1, BAHD1, F10, TP63, F2R, MAPK1, ABLIM1, MGP, TEAD1, IL4R, CTSG, SMAD7, FOXO1, APP, PYGO1, EDN1, ERCC4, LMO4, ARHGAP31, DYSF, HOXB1, MAP2K1, NCF1, ILK, PGR, AJUBA, NAA30, ADM, SPDEF, ADGRV1, UHMK1, IL6R, HIVEP3, PTGIS, PAM, ZEB1, SMURF2, PTGS1, ANGPT1, FES, CHD7, CSPG4, SNAI2, TNF, FOS, HTATIP2, MAPK8, NOC2L, FGF20, ETS1, OSTN, HRAS, HSPG2, JUN, LYL1, FGF1, TNFSF10, MYOC, NTN4, PRKG1, IRF8, EFNA4, NOTCH1, DNMT1, AURKA, HOXB8, TSPAN17, DPPA2, NOTCH3, SP110, ADAMTS13, SETD7, CORO2A, MYOCD, VWF, AMOTL1, COL9A1, TNFRSF11B, EP300, TSPAN14, IL6, YOD1, CSF3R, TSPAN15, ATF4, DKK1, CKAP4, LEPR, CLEC4G, TBX5, EOMES, ITCH, DDX20, HAO1, COL4A3, TGFB2, MAFB, EPAS1, FGF2, VHL, MED12, RET, TUNAR, APLN, PPARGC1A, PTP4A2, ABCC9, F2, ESR2, LAMTOR3, SF3B2, ATP8A2, EFNA3, SFTPA1, MEF2D, CHRM1, DPPA4, SLN, PHC1, F2RL1, HAND2, SREBF1, HTR1A, ERBB2, GRK4, CTSB, IGF2BP3, CYP2C9, CNP, PRDX4, NOS2, LDB1, ADCYAP1, ARK2C, MRTFA, PIK3CA, ADIPOQ, LASP1, ADAMTS12, HOXD11, PDLIM2, FBN1, SMAD4, LMTK3, HNRNPK, IL1B, TFF3, TEAD3, OTX2, PFKFB4, NRG1, DCN, EGFR, ITPR1, RUNX3, PDK4, FERMT2, ACOT11, LAYN, DAG1, ERBB3, FZD8, IFNG, MYB, ABLIM2, APOC3, LNPEP, OSM, SERPINF1, BIRC5, TGFBR2, GDNF, TNFRSF11A, BMP4, TSPAN10, SCT, TEAD4, HMGCR, WNT3A, RELA, CTNNB1, KCND3, ZNF148, KPNB1, NR0B2, SIX5, FOXC2, NHERF1, INHBA, CTNNAL1, AMOTL2, RPA1, STAT3, BATF2, CREBBP, SPMAP1, DMD, KCP, TGFB3, F3, GRM7, CAT, CSF3, PKNOX1, PTGER4, MTF2, CDK5R1, CBX7, PROC, H2AX, PRKAG3, ARID5B, IGF2, RACGAP1, MAPK14, PHC2, LEO1, LIPE, CEBPA, SNAI1, B3GNT2, SNAP23, LY6E, CALR, ABRA, TCHH, RAC1, PRKCA, JAGN1, SMAD2, TGFB1, IL10RA, POMC, SEMA7A, SNCA, FBXO8, HSP90B1, RARA, RHOA, COL5A1, NFAT5, PPARA, ABLIM3, SALL4, GABARAP, CNOT3, NRP2, WWTR1, FRS2, MYCN, MSTN, PKIA, TRIM28, RBM17, PKD1, CX3CR1, COL3A1, MLX, TEAD2, PLPP3, TERF2IP, EEF1D, CFTR, ITGA3, SPHK1, GATA4, PROM1, TCF7L2, RLIM, NFKBIA, MYH9, NKRF, HSPBP1, HMOX1, TSPAN5, LPAR5, STAT6, EMP2, APOE, ATF2, CPE, SIGLEC11, CDC14A, EIF4G2, KLF14, EFNA2, PLAGL2, SOX21, KLF4, EFNA1, SS18, ITGB1, AHR, AOC3, PHLDA1, NEUROG1, RCE1, NOS3, NRG2, EIF2B5, TSPAN33, GABARAPL1, GPER1, FAM3B, DAND5, IGF1, MMP1, LAMC1, SLC25A33, BMP7, PIK3C3, KRAS, CSF1R, CD44, TGFBR1, IRAK3, CUX2, GNA14, FOXO4, HOXA10, CHCHD10, POU5F1, AGTR1, GNA12, PRKCB, TCF12, DGCR8, CTNNA1, NPPB, TAF4, ACE2, CD38, GALNT6, PTGES, ADM2, LPXN, EED, ALX4, STAT1, CACNA2D1, NANOG, CCR1, WNT5A, SMO, FHL2, FGFR2, RARB, OLFM2, ZNF76, EEF1A1, IL17A, SP100, IFNB1, THRB, OMP, NID1, FOXO3, GATA6, CHL1, GNA13, RGCC, PRDM1, CEBPE, HES1, TWIST1, RARG, PTPN3, PTPN2, A4GALT, MEF2C, TBP, ENG, FN1, SPP1, GUSB, LGALS3, MED1, ADAMTS1, HOXA11, CTCF, ADIPOR1, FABP4, CEBPD, ZXDC, CEBPB, GATA2, INPP5K, FKBP1B, HNRNPA2B1, PPARG, PRKAA2, AGT, TP73, PRL, PLAG1, CUL3, PTGS2, USP3, YAP1, LEP, BSCL2, ADRM1, NDST2, BDNF, STC1, KLF2, TAF4B, CACNA1D, LMNB1, CCN2, AMOT, RAB22A, RANBP2, ADAM12, CREB1, SLC3A2, IKZF1, EFNA5, EBF2, MRTFB, GAP43, ZNF426, DMRT1, RHO, VEGFA, ID1
